Paper: PMC11022415
Source: Rummagene, which extracts columns of genes from supplementary tables. Genes are given as human symbols even where the study used another organism, and not in the table's order.

Column: 12967_2024_Article_5167.nxml-Table_2-gene
Genes (143): A1BG, AHSP, ALDH1A2, ALDH1B1, APOC1, APOO, ATP5MG, ATP5MK, AZGP1, BROX, CAVIN2, CCDC90B, CCN4, CD58, CFAP57, CHP1, CILP, CLTCL1, CLU, COX7C, COXFA4, CRABP2, CRNN, CSTB, CYB5A, CYP19A1, DAP3, DBI, DNAL4, DSG1, DYNLL1, E2F5, FUCA2, GC, GNG4, GNG5, GPR107, GSTK1, GSTM1, GSTM2, GUF1, H4C1, HBG2, HCCS, HIGD1A, HLA-B, HLA-DRB1, HLA-DRB5, HP, HPCAL1, HPCAL4, HPR, HPX, HYPK, IER3IP1, IHO1, ITGA2B, JUP, KDELR2, KRT6B, LEFTY2, LRG1, LZTS1, MAGOHB, MAK16, MARCHF5, MAT1A, MCFD2, MED22, MICOS10, MIMS1, MRPL47, MRPL49, MRPS34, MRTO4, MT-CO2, MT-ND6, MT2A, NACAD, NDUFAF4, NDUFB1, NDUFB3, NDUFC1, NDUFC2, NDUFS7, NENF, NOTCH2NLB, OR10X1, PAM16, PCGF5, PIP, PKP1, PLCB1, PLEK, POP4, POTEE, PPL, PRG4, PSMG2, PTMS, PTPRJ, RAD23B, RAP1A, RNF149, ROMO1, RPL7L1, RPL9, RPS15A, RPS2, RPS5, RPS9, RTTN, S100A6, SAR1A, SERPINB3, SFXN1, SFXN2, SH3BP5, SLC25A22, SLC25A31, SMIM12, SORCS2, SRR, SURF1, TAF3, TAMM41, TCEAL7, TMEM11, TMEM141, TMEM164, TOMM5, TPRN, TRIM29, TSPO, TTR, UBASH3B, UBXN2B, UQCR10, UQCRQ, VWA5A, WRN, YARS2, ZNF524
